Paper: PMC9387162
Source: Rummagene, which extracts columns of genes from supplementary tables. Genes are given as human symbols even where the study used another organism, and not in the table's order.

Column: v1.xml-Table_3-Gene
Genes (6): CGB7, CRH, ERVFRD-1, ERVW-1, FLT1, GAPDH
